Paper: PMC6922475 (part 3 of 3)
Source: Rummagene, which extracts columns of genes from supplementary tables. Genes are given as human symbols even where the study used another organism, and not in the table's order.

Column: pcbi.1007543.s003.xlsx-Trendy_human_OrthologDynamic-Feature
Caption: 0.2 on their fitted gene expression trends in both human and mouse time courses (**S2 Table**)  Summaries of the Trendy fitted model for each gene having a dynamic trend in both human and mouse cells.The information includes: segment slopes, segment direction, segment p-value, time of breakpoint, and trend direction for each time-point.(XLSX)  Click here for additional data file
Genes (1428): AFF1, ZBTB7B, B3GALT6, IDI1, GPRC5B, MAT2A, SEPHS2, PIMREG, FNBP4, SCARB1, SEC24B, SH2D3C, TET3, ACSL3, NANOG, IGBP1, REEP3, ZNF239, RND3, EXT1, NEXN, OXNAD1, ADRM1, IMPACT, NODAL, OTUD4, TAB3, CSNK1E, ADSL, ARID1B, SPIRE1, EIF1B, NPC1, ARCN1, DNAJC30, SPP1, SGMS1, TAB2, ZDHHC18, ACAD8, FUNDC2, CD47, CANX, FDPS, GLS, PPP1R16B, LARP4B, SERF2, SFXN1, HEXIM1, BIRC6, NDUFB11, REST, PLRG1, SREK1IP1, ANXA5, SPEN, FHDC1, GIT1, PAFAH1B3, SERTAD4, DDI2, USP44, DHX9, STEAP3, MLF2, SKIL, PLEKHB2, RALGPS2, STK17B, PTCH1, PERP, ZNF518A, PARD6G, ARID1A, SLC7A6, MRTO4, ZNF143, SHMT2, TUFM, CCT4, USP11, EXOC8, IGFBP5, CD63, CNTROB, ACTN1, ANLN, TTBK2, UBC, NRARP, TXNIP, PSME1, FZD7, HMBS, CBR4, AHR, SERINC2, SEC23A, HMOX1, REEP4, LARGE2, ANO6, KCNQ3, IFITM3, CDK6, MKRN1, GJA1, PRSS23, CAMSAP1, CHD8, CEMIP2, SEMA3A, SHB, FKBP4, ATP11A, INSIG1, CCDC117, PKP2, FUT9, ETV6, RPL35A, PDLIM5, SPTLC2, EPHA2, TAX1BP3, VPS54, KDM1A, SMURF1, GPC4, ANKRD28, LBR, PRNP, INF2, SLC39A8, SLC29A1, PEG3, ANKRD1, PLAAT3, LRPAP1, PRRC2C, IRF2BP2, GNG12, ANXA3, DDB1, FCHO2, IGF2BP1, UTP20, RIMS2, KLF5, STXBP1, AK2, NECTIN1, C7orf25, MCC, CLPP, SLC7A11, LARP1, ACTB, KIAA0232, CDC34, KDM2A, PNPT1, GFPT1, CMIP, DDIT4, WNT3, PHIP, ALCAM, EIF4G2, TCF12, CYP51A1, UNG, PIAS3, ADM, SGK1, TRRAP, PTPN12, CINP, HSPA14, TEAD1, WFS1, TMEFF1, NFIC, CLIP1, CHAF1B, SPECC1L, SMAD7, SLC2A3, TRIM5, NDUFAB1, METTL16, PDIA6, CAV2, GPI, METTL3, RGMA, LGR4, POR, FAM53C, NEFH, VCL, FGD4, RBM5, COL1A2, TRERF1, CCDC160, IGFBP2, LRATD1, PDXP, SRSF5, DCAF7, SH3BP5, MCM5, NAV3, ZRANB2, ALDH7A1, CYP20A1, SLC20A1, CENPH, VCAN, NISCH, MYL9, CCT3, RPRD1A, ZMAT3, LENG8, IER2, DUT, HMGB2, ZCCHC14, PLAT, ZC3H7A, KEAP1, CAND1, PIM3, RNF145, NAA30, B4GALT1, CLK1, DNAJC9, LHFPL6, TRIM6, ABCC5, ZBTB44, CHCHD2, DOCK11, PIF1, ETV1, LEFTY1, TRABD, MRPL42, SLC38A2, FLNA, BRPF3, FAM13B, UBQLN1, MYL6, GLYR1, TRIT1, MTCL3, MDC1, ITM2C, NECTIN2, WNK1, ZC3H7B, UHRF2, ZDHHC9, SMC5, MAGED2, SETX, UBR5, HMGCS1, ZC3H11A, VANGL1, MMUT, NSMCE4A, MIPOL1, PMVK, UROD, POGLUT2, PSMB8, RBM15B, ZDHHC20, HTRA1, DDX1, VIM, CLGN, SULT4A1, TMEM186, GALNT1, GATAD2A, CUEDC2, CD248, CERS4, SIK3, NACC1, UCKL1, PAICS, MORC2, CBS, AMOT, ABHD2, ABCB6, PSMA1, THRAP3, PFKL, PIGC, TMEM201, RIF1, CLCC1, HSPA1B, IGF2BP2, GCDH, DENND2B, ECHDC1, ZNF629, SRSF6, CALD1, EDEM3, IFT140, PBX1, PTPN11, SON, RFC4, PTCD3, MAPK14, RNF168, AMT, ADAM22, MED13, TSEN2, UBA2, THBS1, KLHDC7A, MPZL1, PRELID1, NUP35, IGSF8, HBP1, TUBB6, TECR, ACSL4, EEA1, GULP1, PLAGL2, SMARCAL1, PRKCA, GRK6, PRR12, TIA1, ST6GAL1, SMARCC1, DNMT3B, ELOVL6, PTK2, MCM3, SRPK2, ERBIN, PKDCC, ELP3, POLR2J, H2AZ1, FGFBP3, MAP3K1, SLC27A3, UBE3A, PSAT1, NHSL3, CHKA, B3GNT7, IVNS1ABP, RHOC, ACTN4, ROBO1, VCPIP1, PDLIM7, ATP6V1C1, PSPC1, ARL4C, TRIM28, JUN, ANK3, ZFP28, PPP1R9B, TARS1, ASNSD1, ANXA7, ZNF146, AMOTL1, JADE1, ATP2A2, GPX4, AK4, EXOSC5, ORMDL2, SLC7A3, LGALSL, ZNF445, WBP11, TRIM35, CDC42BPA, ST14, FBXO30, ZNF266, SALL2, CDC25A, DLG3, POFUT1, ZDHHC21, DCLK1, FLNB, PHB1, TGOLN2, DDX42, GDF11, AGFG1, IGSF3, ZIC5, AHNAK, WDR18, PICALM, PMEPA1, FRAT2, PLEKHG2, DDX21, NFASC, AP2B1, RCC2, USP31, NOTCH2, ZNRF3, RANBP2, PODXL, PHF3, TAPBP, MRPL51, SNRPD2, ASCC3, BOD1, PDHA1, CMTM4, USP34, ACACA, SBK1, FABP7, PLCXD1, DMAC2, LRP11, LITAF, ADGRL2, RYBP, KDM3B, COL12A1, PROSER1, CD276, CHCHD1, NT5DC3, KIF5B, RNF44, SNX5, CRMP1, BAG5, ZBTB35, ECT2, ACTL6A, POLR3D, ORC4, SKA2, MACF1, BTG3, PLCL2, PDPN, CAPRIN1, DACT1, NRP2, CAV1, MRPL12, MED1, NUF2, MYBL2, GLRX3, GRB7, NUB1, TK1, BRD4, FUBP3, OGA, DTYMK, H2AZ2, PGRMC1, INTS6, PLS3, RCOR3, POLR3G, CDC6, LRATD2, BAZ1A, MAD2L1, SOX3, RBM14, TRAF3, ZFTA, TOB2, KCTD6, SLC38A1, TENT4B, SIPA1L2, GSR, DHX40, BACH2, SHISA5, TMTC3, CDC26, SCAF8, CASP3, KRAS, ATP2B1, EML1, ILF3, TSC22D2, MAFF, NUAK1, KIF26A, FKBP8, NUAK2, JPH1, RHPN2, FGF5, TRMT1L, PLAU, EIF2B3, MRPL54, DNAJA1, XBP1, ANXA2, PPIE, TCEAL3, CCT2, RBMS1, MBOAT2, FSTL1, MAPK6, MRPL40, RBP1, CAPNS1, TRIM59, TET1, PGM1, PRP4K, SPRED2, TNPO1, ZFHX2, KHDRBS1, HNRNPK, NEK1, LDLR, TAGLN2, KPNA2, PPP1R15B, SLC23A2, TCERG1, ADNP2, GABPB1, ERC2, SALL1, BCAR1, ZNF318, SSRP1, PSMD7, NDUFB7, RPRD2, KDM2B, SPC24, USO1, SPCS2, NUDT5, INTS11, ANKRD10, SRSF10, MACO1, IPO11, LRRC58, HSPG2, SHC1, OCIAD2, SLC25A20, MTA3, HDAC7, CLIP2, PCGF5, ZSCAN10, STOML2, ARHGEF26, NUMA1, LEMD2, CARD10, IRS1, FRAS1, TDP2, ERP44, STX6, SECISBP2, DSC2, SFRP2, FLT1, LSM7, RELL1, PAFAH1B1, NIF3L1, BRD1, E2F4, ZNF462, NAA40, ARHGAP45, HSPA5, TXNDC17, AIMP2, STAU1, SLC2A1, MCMBP, PANX1, CAPG, RPA1, ST6GALNAC6, HDAC1, RNF144A, SLC39A1, POU5F1, AHDC1, TNKS2, ICMT, PNPLA2, YARS1, ZCCHC8, PIH1D1, GTPBP10, PATJ, TPM1, SRF, GAPVD1, CENPB, LRP6, PTPRZ1, API5, SNX30, GXYLT1, CSNK2A1, TNFRSF19, SQSTM1, EFHD2, AURKB, LONP1, GALNT7, XPO1, DUSP3, MCAM, KDM7A, NUP153, PDPR, ZC3HAV1, FOXN3, SIAH2, BEND4, GAN, C8orf34, PELI2, MCM2, CNN2, MAST3, TP53INP2, SLC12A2, BRD8, DCAF10, PALLD, POLD1, SEC24D, BCL2, CDC42SE1, UBQLN2, PIK3R3, KLHDC2, ASH2L, TJP2, TXNDC12, UBAP2, LACTB2, LSM14B, GLI3, MRPL46, STAT3, TPI1, NAA25, CDON, USP24, TRIB1, HSPA1A, QSOX1, PIK3R1, NID1, IP6K2, TMPPE, NRIP1, ASB1, KIF13A, XPR1, SIX4, NUP85, TBC1D20, JADE2, MCL1, LRPPRC, ARF3, MIER3, MET, CHD4, TCF19, SUPT16H, HLTF, FABP5, OTUD6B, ID2, CREB3L2, EIF4H, DCP1A, PRMT2IP, NUFIP2, ZMYND11, RPS6KA6, MLLT1, PPP2R3A, ELF1, CLIC1, HMMR, ATF3, TMSB4X, TCF7L1, ZNF777, TNFRSF12A, TYW2, AKT3, KDM4A, CRIM1, WWTR1, BEX3, CCNE1, AHCY, TFIP11, RPS20, LPIN1, CKAP4, ANAPC4, NEFL, RBM4, SLC25A23, GAPDH, TSLIG3A, EIF3I, CXXC1, DLAT, NINL, MBP, MAGEH1, ZFP36L1, MMP15, HSPH1, BCLAF1, PPP1R12A, PRPF39, AFAP1, AFF4, SQLE, WDFY3, ATL2, SEC31A, ACOT9, ZFYVE16, UBE2E1, UGT8, ATRX, PRPF31, CTCF, FZD5, SNRPN, SMARCD2, PCYT1B, RPS7, HIF1A, PPP1R14B, ALPL, GNE, MIF, ARFGEF1, HSPA8, VAT1, ROR1, OGT, TULP4, PRKD2, LANCL2, SMCR8, DDX17, PSMD8, SLC7A1, CDKN1B, ME1, SLC25A17, HNRNPR, MAP3K20, NEBL, DMPK, SYNJ2, DGCR6L, MAP1A, CYB5B, MBTD1, DARS2, CDK17, SKI, NUP155, ZMYM3, CERS6, CD9, C2CD3, CDK12, RPP38, PCK2, MTHFD2, CENPW, NNAT, RPRM, RCCD1, RBFOX2, LASP1, KRT8, MLH3, ARL5B, SAE1, SACM1L, MYC, SGPL1, CAMK2D, ZYG11B, APEX1, MTCL1, TEAD4, CERT1, NT5DC2, IDH1, RFXANK, CCN1, GSK3B, CD44, RARG, STRN, CNN3, BTG2, GAS6, SLC1A3, CDK4, DCUN1D5, BLTP2, HP1BP3, TFE3, ITGAV, SLC4A7, MAP4K3, MAN2A1, KMT5B, KIF2C, PLK2, ARRDC3, TBK1, WSB1, STX16, TIMP3, TANC1, SKA3, NDUFS2, DSG2, PLEKHG3, ID1, PPP2R5A, ING1, MSANTD3, RPL15, URB1, EFNA5, RACK1, MT2A, ATP5F1C, TJP1, PKD1, BRD2, PCF11, MYO1B, S100A11, FNDC3B, TOMM5, PRMT6, ERRFI1, TXLNG, JARID2, C12orf43, TIMCC, PCNA, SNX1, PPFIBP1, KIZ, PRRC2B, KLHL21, GNA13, IFITM2, SMAD5, NLN, AMOTL2, AFDN, KCMF1, HMGCR, MAP4, LDHB, CBY1, PSMB10, EIF3H, TEX15, TRIM2, SH2B3, AKAP13, LSS, TMEM70, AKAP8L, CDC123, RNF113A, MAP2K6, LRRN1, CAMSAP2, XRCC5, MCM4, CMAS, SRRM1, CYBA, ARIH1, NFX1, GIPC1, AXL, TIMELESS, XPO6, ZBTB1, LIMK2, HSPB8, STMN3, GBE1, SENP6, GPX1, HEATR5A, FANCI, PHGDH, MYL12A, RAPH1, ZYX, NOCT, AJUBA, FURIN, ALMS1, STT3B, IPO8, NEDD9, CALM1, TEAD3, POLR2A, OCIAD1, TLE3, NUP98, MAP2K1, THOC7, SLC5A3, ZBED4, ARRDC4, DPF1, CNOT6, STK40, HIP1, STEAP2, APOE, KPNA1, ADCY3, SEC61G, DAPK3, RNF187, COL4A2, GPRASP1, GBP4, CAP2, BCL9, SBNO1, TMEM132A, IL17RD, ARMCX4, STAT1, ZIC3, ZMYM1, PDCD6IP, CARS1, WAC, POLR3K, ZNF623, CNOT6L, MRPL17, NRK, ATM, TFCP2L1, HERPUD1, SLC39A10, APLP2, TPD52L2, SNRPC, PRR5L, PRRC1, ARF4, MICAL2, RSRC2, WDR73, CDS2, GAL, EID1, CPSF6, BRI3BP, PEG10, SCHIP1, CHORDC1, ZFAND1, MFGE8, ZSCAN21, MAP2, NEK6, STRA6, YAP1, CLK3, PHTF1, KLF6, LTAP1, RTN4, PDZD2, ZNF365, TKT, SLC38A4, PRMT1, MRPL43, FIGNL1, MCRIP1, STARD4, SSR3, PTPN21, CIC, WDR1, CCND1, FAT1, SLC25A24, HYOU1, POLR2E, ASAP1, KLF10, SLC30A1, PPP1R9A, GTF2A1, MYBBP1A, PITHD1, SMNDC1, LPP, PDE4B, OLFML3, AARS1, EIF3D, PAWR, MPLKIP, GFPT2, PPM1B, DDIT3, SF3B3, RALGAPA1, TPBG, CNPY2, SALL4, POSTN, COL6A3, ANKRD17, MTSS2, CREBBP, ETNK1, NDUFA13, SPRED1, ACLY, JDP2, MMADHC, VPS72, TMEM63A, ZNHIT1, RAD54L, NFYA, USP9X, SH3GLB1, SIPA1L3, PROM1, SF1, DPH5, JAKMIP2, USP14, SCD, MAPK12, KLHL7, KLHL13, CLIC4, DUSP6, GATB, RTKN2, SNN, PCDH18, NHSL2, NOMO1, DNAJB1, SPTAN1, TCEAL5, CPT1A, NXT1, KLF13, ATP6V1H, PSMA5, SNRPE, EGFL7, CNOT12, MFAP3L, DNM2, PHLDA1, NUP50, IRGQ, TFRC, C6orf132, CAMK2N1, FRYL, ATF4, CDKN2B, COL18A1, EXOG, IQSEC1, CLDN6, ATAD2, MELK, RPS5, CCDC90B, PPP4C, CCDC6, CDCA7L, HERC3, PAIP2, TRAP1, ETS1, SUN1, RSBN1, KDR, SBF2, PPP1CC, UBE2K, TTC5, MYO1E, SF3A1, RAB21, FOXJ3, TMEM181, ARHGEF12, PMAIP1, HSPA9, BCL9L, ZMIZ1, CECR2, MCM6, SPATS2L, RNF2, BRWD1, ATP5MG, CHEK2, CLTC, TSPYL4, CACNA1A, GYS1, HMGN1, RRM1, ZNF101, SIVA1, VCP, QSOX2, RBBP6, HECTD1, IFI35, DDAH1, RAPGEF2, PPCS, PIK3IP1, CSTF3, UBR4, NIT1, MATN2, OMA1, UHRF1, SOCS3, TRIP12, CMPK1, MAFG, BRCA2, PEA15, STAT5B, PIP4K2C, COL1A1, ATXN7, SPRY2, BANP, GJC1, BHLHE40, SDAD1, WDR6, CADM4, PRICKLE2, SOX21, POM121, RECQL5, TRIM21, ZFP36L2, COQ2, RBM33, CACHD1, RBPMS, FASN, FLNC, RC3H1, SHLD2, PIP5K1C, PGAP1, NECAP2, SUMO2, TUBB4B, PPAT, NAV1, KIF1A, ENAH, TSPAN14, NFE2L1, CCN2, MLLT10, TMEM65, IFFO2, TMEM9, STC2, ATAD5, MDK, MRPS18C, LEFTY2, UTP18, NUBP1, MTMR14, JUND, PLAA, MMS22L, HINT1, LTBP1, MYO1C, RIPK1, ZBTB8A, NAA20, EPC1, HTR7, SORT1, FOXRED1, RNF11, ARID2, POLR1A, ENO1, LRP8, RHOB, DGCR8, KRT19, ADAR, ZMYM4, USP36, TIMM21, XIAP, NT5C2, GFM2, DGKE, F2R, CYC1, FAM169A, DARS1, ITPR3, SLC6A6, PRDX4, CDK13, LSM5, SREBF2, JUP, ITGA5, RNASEH2C, ERF, LSM3, HMGA2, MORF4L1, SPRY4, PPP1R10, PGD, PJA1, RPS19, MFAP1, SLAIN2, NFXL1, EPHA1, SACK1G, PYCR2, UTRN, RB1CC1, DBNL, RNF216, SMG7, DTX4, ACTG1, KCTD18, KIF20B, MAGI1, SERPINE1, SELENOW, RBM10, MAPK4, ANKRD35, TRIO, LUZP1, GRSF1, SLC3A2, ACAP2, RBM26, SSU72, LLGL2, FAM168B, SRP68, ODC1, HSD17B7, FHL3, APEH, SCAF4, U2AF2, ATXN1L, LIPG, ZNF274, CELSR2, NSD1, FHL2, MRPL58, ADH5, SEMA6A, CCDC88A, SZT2, MAF, ELK3, PTPN6, DYNLL2, KCNS3, HCFC1, PALM2AKAP2, RABGAP1L, RFC2, JMJD1C, RBPMS2, MCM7, EGFR, TRA2A, CFLAR, UST, AR, RPS15, RPL7L1, EIF4G3, TNRC6A, TMEM209, TMEM131, TYMS, MID1, CEP57, BTAF1, TM9SF3, CS, KPNA4, ADD3, RRAS2, PTBP1, PPP4R1, LARP4, DOCK9, PARP1, RBPJ, NUDCD3, ABL2, WWC2, CHD2, SLC39A6, ZFC3H1, CCND2, YY1AP1, IGDCC3, ZBTB40, RERE, PLEC, RFWD3, PA2G4, LAMA5, CDCA7, G2E3, LIG1, MTCL2, PGAM1, SCAF11, BCOR, SRRM2, PIK3CB, CDKN1A, NDUFS6, PARK7, RAB11FIP1, CRISPLD1, ZNF106, ELL2, LATS2, SAMD4A

Column: pcbi.1007543.s009.xlsx-Trendy_human_peakGenes-Feature
Caption: with 1589 mouse genes having a peak compared to 840 human genes (Fig 4D; **S8 Table**)  Summaries of the Trendy fitted model for each ortholog having a peak in either mouse and human cells.(XLSX)  Click here for additional data file
Genes (833): ELL2, UHRF1, CCNG2, ZXDC, JMJD4, RECQL5, GDF15, FABP3, LMAN2L, ZNF823, ALDH9A1, PCDH18, CAMK1, ARID4B, UNC13B, MTRES1, TTC3, MCM6, VPS35, GPRASP1, IER2, BCL7C, FBXW7, AMOTL2, SYT15, MELK, ZNF365, ZKSCAN7, ACTR5, FRS3, HSPA1B, VWA1, ZDHHC20, COL9A2, RHPN1, HSD17B7, MCL1, PCF11, SKA2, ZNF627, FAM76A, TIA1, CENPC, SPAG7, RIPOR2, RIOK2, KCNK12, CDC6, PSPC1, EFNB1, INTS6, ARMC10, ELOF1, PANK1, PRRT2, TMEM63C, ACSS2, CTTNBP2, PCDHA10, ANAPC7, GLS2, TSEN2, COQ7, ZNF571, ARHGEF26, TCEAL3, CNOT6L, ITFG2, CBX8, BUB1, MYC, ARFGAP2, DMAC2, ARHGAP9, STARD10, PNPT1, CALR, FIG4, PPP1R10, DDX25, CHMP2A, SCAND3, MTHFD2, HTRA3, USP27X, USP25, UBC, TXNDC11, NHS, PHACTR4, PCDHA11, ATR, RAVER1, ZFP62, FHL2, DNAJB1, GIGYF1, CTSL, SERPINE1, IK, RGL3, BYSL, INSYN1, SLC25A29, COL1A2, STAMBP, FANCI, ZNF649, PRKCA, DHPS, DCTN2, VILL, GINM1, GALNT17, ACTN1, IDI1, CTBP2, GNPTAB, ANAPC15, ERBIN, ZSCAN21, ZNF189, EDNRA, EPHB6, TOMM40, MAP1A, CEMIP, NAGK, ZCCHC8, TFPT, SRSF6, PRICKLE2, HES6, PGRMC1, AARS1, COL23A1, MYO1E, TOB1, PSPH, ZNF618, C6orf62, ZNF202, SSH2, TUFM, KPNA2, HERC5, PNMA1, TRIML2, OXSM, CLIC1, TRIL, MCM7, CLPP, RFNG, TNRC6B, ATL2, FBXL7, STK33, DBN1, C21orf58, PROM1, UHRF2, ACTC1, CD248, KHDC4, MKRN1, SNTA1, TLCD5, NFX1, RHOT1, NPTX2, IMP3, TRA2B, NOAZFP, ZNF502, RNF20, USP11, KRT19, INHBE, ECI1, CCN1, DDIT3, MLX, TMEM259, CCDC141, SLC2A6, EID1, ODC1, DGAT2, TRAPPC10, TRAF3, RGS2, PNMA8A, LDLRAD4, TRA2A, WDR1, ZNF92, PIK3R3, HACL2, CDK2AP2, SLC30A1, ZNF616, IP6K2, THRAP3, ZNF30, FLNB, ZNF322, CTXN1, PDGFA, RCOR3, VCL, CCNT1, IGSF1, EEF1AKMT2, COQ5, MSL1, WARS1, CARD8, CNTROB, SYTL2, THBS1, RARG, HIP1, IMPACT, KDM2A, RRP8, IRS4, ZNF563, SERPINH1, STRA6, SLC3A2, ZNF182, CADM4, C12orf43, PRPF40B, EAPP, AP2A2, CNTNAP3B, RNASEH2B, GPR176, CCNT2, DEDD, PLA2G3, TICRR, NUP160, IGDCC3, SATB1, DDIT4, GNL3, LSM14B, LOXL3, SRSF7, AKAP17A, NAMPT, MALT1, PIK3IP1, NEK2, SLC25A25, POLR3D, COL18A1, ZNF239, HSPA5, WNT5B, NUDCD3, SCHIP1, SLC16A9, LIMA1, RSRP1, SKA3, HERPUD1, ZNF397, LRPAP1, MTCL2, MRPS17, SNAP47, TIMM13, ERBB2, EIF4A2, TSTD2, KCNAB1, ATF4, LENG1, ST6GALNAC6, ZNF17, HLTF, KCNQ2, NFYB, NEFH, FEM1B, TRIM27, TMEM178A, STAT1, ZNF582, CLN3, LRP12, IL21R, MAFF, CHGA, TKT, PPM1M, PHLDA1, ZMAT5, TSC22D3, SHMT2, BUD13, EIF2B5, CTCF, FBF1, ZC3H6, AIMP2, EPPK1, TMEM132B, HSPA1A, HJURP, TMED1, FAM89B, SSRP1, CIRBP, ZNF79, GPANK1, POLR3GL, ZC3HAV1, ZSCAN12, AARSD1, SLC25A20, GOLPH3L, ALPK3, RAB27A, STK17B, FEM1C, RCCD1, FERMT2, ANKRD1, MFAP1, FAM219A, MVD, MLH3, SMARCAL1, YARS1, CER1, PHTF1, PIK3R1, PLEKHO2, AKR1C3, CAPZB, MCAM, COMMD7, SHB, CDKN1A, BANP, CSTF2, SSC4D, TTK, MT1X, SGK1, GAS6, ZNF587B, LMCD1, HSP90AA1, S100PBP, SEMA6A, ADM, BCL9L, CBX4, HNRNPAB, POR, TADA2A, KMT2C, POC5, BTG2, KATNA1, ANXA3, ADD2, SLC16A1, TBK1, FLNA, BAMBI, ZFP28, CHCHD2, CLK1, SOX21, CMPK1, HYOU1, POLH, GRSF1, ST14, MAP3K1, HMGB2, MRPS25, KIF21B, RBAK, ZHX3, HAUS8, FAXC, DHDDS, SLC20A1, SPOUT1, FBRSL1, PIWIL2, TNRC18, BECN1, RNF216, AGO4, ZBTB1, LANCL2, ACBD4, PRPF38B, TP53INP1, DDX31, MRPL44, ZNF90, GTF2A1, RBM12B, SLC25A44, PRPF31, TPST1, MYL12A, ITFG1, DHX35, FAM124A, ALKBH2, ZNF423, TMX3, PALLD, PRR5L, TCEAL5, RSRC2, EWSR1, CCDC9, STX16, EIF4H, ZNF300, NTPCR, DNMT3B, GID8, PYCR1, DNAJA1, U2SURP, KLHL24, MAFG, ZNF7, PPIF, PARD3B, IFNAR2, NUDT15, FDFT1, FKBPL, TUBB2B, ILK, ZFP42, ZNF45, LCP1, CSRP2, COL2A1, MCM2, GSE1, PRSS23, NSMAF, BRIP1, UQCC1, CCDC117, MON1A, FDPS, NPHP4, KCTD18, CHRNA7, AKAP11, ZNF345, HPS6, GPATCH2L, PPP4R1, SCGB3A2, VLDLR, ZC3H7A, PRPF38A, AUNIP, FURIN, PNISR, PDXK, YBX2, KIAA0232, ZBED8, ZNF181, CNN3, ZNF554, SAXO6, UBE2O, CSRNP2, BAX, ZRANB2, SLC2A1, RYR2, AURKB, GRHL2, ANKRD35, EXOSC4, PIK3CD, NUMA1, ZSCAN10, ACTN4, RFC4, TRIM22, RCAN1, ZNF184, SALL4, MEPCE, DNLZ, CLIP2, HSPA2, TPD52L2, RASA4, STC2, CDKL5, SQSTM1, MACO1, VPS35L, ZNF93, U2AF2, GPRC5B, VARS1, ME1, SORBS2, PARP1, PCYT2, COL4A2, SAMD1, CCN2, DNAJB2, NUCB1, TIMELESS, B3GALT6, TSPYL2, FBXO17, TAGLN, ZNF16, ZSCAN26, PCGF1, DIS3L, B3GALT1, SPATS2L, TRMT1L, CSRP1, NEK1, EPM2A, ZDHHC6, FABP7, HNRNPH2, PARPBP, SMIM20, TUBE1, NHEJ1, LDLR, MPG, PPP1R9B, SRSF5, DYNLL2, RDH12, LHX4, GPX4, ZC3H4, CCPG1, RBM39, TELO2, SNX8, C7orf25, IFRD1, LRRC55, CCND1, POMK, GPR20, FIGNL1, IRF2BP2, ZNF699, PREB, ATF3, DHCR7, RIOK3, GLUL, SHPK, ZNF134, UBE2H, MAT2A, PPP1R15A, NEFL, MRPL9, TRIP13, ACTL8, CFAP210, GDF11, PIM3, RPS6KA5, FKBP4, SACK1G, GABPB1, VCP, IFT140, NIT1, B3GLCT, TYW5, SNU13, HSPH1, DCAF11, HMGN5, FANCC, RASEF, LRRC37A, CCNB1, ING1, RBL2, RHOBTB1, BCL2L13, EPC1, KIF22, U2AF1, VASP, KDM4A, ACSL3, PMS1, HSP90AB1, VDAC2, BEX5, KLHL13, CASP7, LFNG, TXNIP, YWHAH, CTPS1, SOX9, NEIL2, REXO1, SLC30A2, USP4, MRPL18, CNN1, ZNF256, MMAB, THBS4, ZNF483, ARRDC3, NINL, FTO, CSTF3, ZNF623, ZNF302, BRD1, CDC25C, TENT5B, PDCD4, HMOX1, CCDC102A, SUPT16H, PDIA6, ZNF606, ATXN7L2, WIPI1, MOGS, BSDC1, SEMG1, ZNF442, UBB, IVNS1ABP, DNM2, TTC38, PCK2, ZNF709, PBXIP1, NDUFB1, LIG1, DBNL, POLDIP3, ZBTB17, CNDP2, PIP4P1, SDF2L1, ZFAND4, NACC2, MGME1, PNPLA8, NSDHL, GABRA2, CLYBL, HNRNPLL, BRCA2, PLCL2, EIF2AK3, NUB1, ZNF791, NPRL2, ZNF428, PPM1B, BCL2, FAIM, CRLS1, YJU2, DAPK3, DDX42, NDUFA6, RBM14-RBM4, SOX11, NFE2L1, JUN, E2F8, THAP6, LRP1, RHOH, UBTF, GPM6A, PCYT1B, AKAP8L, DARS2, JAKMIP2, ZNF211, FAM20C, MFGE8, RPS3, MIF, MYBL2, COL6A3, CFDP1, H2AZ2, POLB, RCC1L, C1S, SOCS3, TRIM11, ZNF615, KMT5B, HMGCR, GXYLT1, GADD45G, CNOT12, NFXL1, KRABD5, MYBPC2, FILIP1, TNFRSF12A, MLF1, PAWR, ACTA1, LIG3, ZNF777, ADH4, CDKN2B, SULT4A1, MVK, TK1, BEX3, RGMA, PRPF39, SCAF8, ARID4A, PLK2, DNMT3A, BTG3, EXOG, ARRDC4, CIAO1, MTR, ZNF165, ZNF226, HENMT1, CBLN1, BRD2, CDC45, MAVS, CEBPG, KPNA5, ZNF543, WNT3, GPCPD1, ATG4D, ATAD2, BCLAF1, ADARB2, DLAT, ARFIP2, SNX17, SECISBP2, ATXN10, RB1, ZNF23, TLE3, DGCR8, E2F7, JAZF1, THSD7B, HSPA8, JDP2, CASP3, SYT6, THNSL1, DNAAF11, EBP, OSMR, KIAA0319L, MIS18A, ARGLU1, LONP1, ZMYM1, APTX, SFT2D3, DUSP8, SH3BGR, DARS1, ACAT2, ZNF814, DIABLO, GSTP1, HEXIM1, C10orf88, ZNF260, XBP1, ELN, ZMYND11, MAB21L4, DENND2B, CHAMP1, LARP1, THOC5, FBXL18, ILF3, CADPS, CCDC90B, TAF1, ETV4, ZNF143, DNAJA3, RECQL, LIN52, CCT2, PLAU, ZNF32, PLEKHG3

Column: pcbi.1007543.s007.xlsx-Trendy_human_peakOrthologs-Feature
Caption: and delayed with 156 orthologs having a peak in both mouse and human cells (**S6 Table**)  Summaries of the Trendy fitted model for each ortholog having a peak in both mouse and human cells.(XLSX)  Click here for additional data file
Genes (156): MAFG, ME1, CCND1, BRD2, HERPUD1, NEFH, AARS1, HSPA8, RSRC2, BANP, EXOG, NFXL1, VCP, SUPT16H, MKRN1, ZBTB1, UBC, GDF11, DARS2, HSPH1, KDM4A, HEXIM1, JDP2, MLH3, ZFP28, SPATS2L, ADM, GRSF1, DNM2, TXNIP, TRAF3, LANCL2, PPM1B, GPRASP1, SQSTM1, COL18A1, DGCR8, PRICKLE2, GXYLT1, BRCA2, PCK2, SCAF8, SLC30A1, THBS1, ZNF623, EPC1, THRAP3, KIAA0232, TRMT1L, CDKN1A, NUMA1, PPP1R9B, POR, IDI1, PCDH18, PLAU, GTF2A1, IMPACT, AKAP8L, KMT5B, RGMA, PLEKHG3, KPNA2, SKA2, TRA2A, IER2, CDKN2B, TKT, SEMA6A, CD248, PIK3R3, PCF11, STX16, TIA1, CTCF, SGK1, DNAJA1, PSPC1, DNMT3B, PLK2, SRSF5, PHTF1, HLTF, HYOU1, UHRF2, INTS6, MIF, FLNA, COL1A2, EIF4H, MTCL2, CLIP2, MACO1, HSD17B7, SALL4, DYNLL2, SRSF6, ZSCAN21, ERBIN, MAP3K1, DNAJB1, HSPA1A, BCL9L, PIK3R1, PCYT1B, ZNF777, PLCL2, LRPAP1, ZMYND11, ZNF239, COL4A2, CNOT12, FIGNL1, ZDHHC20, TUFM, MFAP1, SECISBP2, MCL1, SLC3A2, PRKCA, ACSL3, RNF216, BCLAF1, MYC, CSTF3, MAP1A, KCTD18, HMOX1, SMARCAL1, KDM2A, POLR3D, DDX42, MTHFD2, ATF4, PPP1R10, MELK, JUN, CCT2, AMOTL2, TLE3, AURKB, WDR1, ARRDC4, B3GALT6, HSPA1B, NFX1, HSPA5, C7orf25, LDLR, BTG2, BRD1, HMGCR, ZSCAN10, GPRC5B, NEFL, MAT2A
